Paper: PMC13519591
Source: Rummagene, which extracts columns of genes from supplementary tables. Genes are given as human symbols even where the study used another organism, and not in the table's order.

Column: crc-26-0255_supplementary_table_s2_suppst2.docx-0-ensembl; crc-26-0255_supplementary_table_s2_suppst2.docx-0-hgnc_symbol
Genes (41): ADAMTS15, AFF3, B3GALT5, C7, CDH26, CNTFR, COL2A1, DRC11, EPGN, FLRT2, FOXD2, GLP2R, GNG8, GRIK4, GSC, ISM2, ITIH3, KCNK10, KCNN1, MME, MYO16, MYO7B, NNAT, ODAM, P2RY2, PLA2G4D, POTEG, POTEH, POTEM, POU4F1, PRSS35, RAB26, SBSPON, SERPINA3, SLC25A18, SLC26A7, SLC46A2, SLC7A10, ST18, ZCCHC12, ZNF454
